Gene lists read by software from the paper's tables and supplementary files (Rummagene). Names were converted to human gene symbols, whatever the organism studied; row order is not kept.

Genes (7): UNC119, GUCA1A, RIMS1, PITPNM3, CRX, RAX2, GUCY2D
Column: v1.xml-Table_1-Gene

Paper: PMC2584361
